Paper: PMC10315832
Source: Rummagene, which extracts columns of genes from supplementary tables. Genes are given as human symbols even where the study used another organism, and not in the table's order.

Column: Datasheet1.pdf-0-protein
Genes (75): A2ML1, AGRN, AGRP, AKR7A2, ANGPT2, APOL1, ATOX1, BCAT2, BIN1, BTN3A1, BTN3A3, CCL16, CCL21, CCL22, CCL25, CHAD, CHL1, CHMP2A, COCH, CPLX1, CXCL11, DCLK1, DLL1, DNPH1, EPHB6, FAM234B, FCN1, FLRT2, GFRA2, GLTPD2, GNGT2, GNRH2, GSTZ1, IGLON5, KLK10, LECT2, LEFTY2, LGALS9, LILRA5, LRRTM2, MANBA, MANSC4, MAPK13, MATN2, MATN3, MFNG, NCAM2, NCAN, NCK2, NME4, NRP1, PDCD5, PDHX, PDLIM1, PDXK, PGP, PLOD2, PLXNB2, PMM2, PPIH, PSMD9, RIPK2, RNASET2, SEMA3E, SIGLEC5, SIGLEC6, SIRPB1, SPINT1, SPINT2, STX7, TAX1BP3, TLR3, TNFRSF11B, TNFSF12, TPP1

Column: Datasheet1.pdf-1-LANCL1
Genes (76): ABLIM3, ADAM23, AKR7A3, AP1G2, AP2A2, ATRN, B3GAT3, B4GALT2, C1QL1, CA11, CBR3, CCN5, CD5L, CHST1, CLN5, CLSTN1, CNTN5, CREG1, CRLF1, CST7, CTSV, DDAH1, DKK1, DOK2, DSCAM, ECI2, EDIL3, ENTPD5, ENTPD6, FAM20B, FCGR3B, FCMR, FCN3, GLCE, GLRX3, GMFG, GREM1, HEXIM1, HPGDS, HS6ST1, ICOSLG, IDH1, IGSF3, KLK8, KPNA6, LGR5, LILRB3, LILRB5, LRP4, LY75, MAN1A2, NCR1, NFASC, NMT2, NRP2, PDCD6, PDE5A, PGLYRP1, PLXNC1, PRPSAP2, SCO2, SEMA7A, SLIT2, SLITRK3, SLITRK5, SNUPN, SPINK4, TLL1, TNFRSF21, TNFSF15, TPST1, TPST2, TRIM3, UGDH, UNC5C, VPS26A

Column: Datasheet1.pdf-2-APOL3
Genes (74): A2M, ADH1B, ADH1C, AGT, AK1, AMBP, ANGPTL1, APCS, APOC1, APOC3, APOE, APOH, BMP10, BPNT1, C1QC, C1R, C3, C5, C9, CA1, CCN4, CD4, CD8A, CFD, COL2A1, CP, CRP, CRTAM, CST1, CST3, CST4, CYB5A, EGF, EGFR, F10, F2, FGG, FN1, FSTL3, GSR, H6PD, HBZ, HP, IL18BP, IL18RAP, IL2RA, KNG1, LDHA, LHB, LY86, LYPD3, MATN4, NADK, NPTXR, NTN1, OLFM2, OXT, PAK4, PENK, PGLS, PIGR, PLAT, PLAU, PNP, RBP4, REN, SERPINA1, SERPINA3, SPINK1, STAMBP, TNFAIP8, TNFRSF6B, TXNDC12, VNN2

Column: Datasheet1.pdf-3-AHSG
Genes (76): A1BG, ADH1A, AFP, ALPP, AMY1A, AMY2A, ANG, ANXA1, ANXA2, APOA4, APP, APRT, ASGR1, ASL, BCHE, BPGM, C4BPA, C8G, CA3, CAT, CFI, CHGB, CLEC3B, CLPS, CSF1R, CTSB, CXCL10, DBI, DCN, F11, F13B, FABP1, FCER2, FH, FYN, GC, GP1BA, GPX1, GSN, HEXB, HRG, HSPB1, ICAM1, INSR, ISG15, KLKB1, KRT1, LGALS2, LYN, MMP1, MPO, P4HB, PF4, PRKCB, PROC, PROS1, PRSS1, PRSS2, PSAP, PYGL, REG1A, RET, RPN1, S100A6, S100A9, SERPINA5, SERPIND1, SERPINE1, SERPINE2, SERPING1, SHBG, SLPI, TF, TFF1, TFRC, UROD

Column: Datasheet1.pdf-4-SFTPB
Genes (76): ACAA1, ADH4, ALDOC, ALPG, ANXA4, C1QTNF9, C1S, C7, CALCB, CCL3, CD14, CD48, CD55, CELA2A, CFH, CHGA, CNP, CST2, CTSA, CTSH, CXCL1, DLD, ELANE, ENO2, EPB41, ESD, F7, FBP1, FCGR3A, FGF2, GAA, GHR, GSTA1, GSTM1, GSTP1, GSTT2B, GUSB, HAPLN1, HMBS, IGF1R, IL6R, INHBA, INHBB, LCT, LINGO3, LTA4H, MBL2, MET, MGP, MMP10, MMP2, MMP7, MSMB, NMB, PATE4, PDGFRB, PF4V1, PFKM, PLEK, PYY, QDPR, RBP1, RHOC, RNASE1, RNASE2, SAA1, SAA2, SERPINF2, SOD3, SPARC, SPP1, SRGN, SULT1A3, TFPI, UROS, VIM

Column: Datasheet1.pdf-5-ACADM
Genes (76): ABO, ACAN, ACE, ACP3, ACP5, ACTN1, ACYP2, ADH5, AKR1A1, AKR1B1, ALAD, ANPEP, ARSB, ATP1B2, B4GALT1, BMP1, C6, CBR1, CCL5, CD46, CD59, CKMT1A, COL6A1, COL6A2, COL6A3, CPB1, CPM, CRIPTO, CRISP2, DARS1, DPEP1, ENO3, F5, FABP2, FABP4, FCGR2A, FGFR1, FOLR2, GLUL, GNS, GZMA, HARS1, HGF, HSP90B1, HTN3, IGF2R, IGLL1, IL1R1, IL2RB, IL9, KRT5, LCP1, MIF, MMP9, MTHFD1, NCAM1, NCF1, NID1, NQO1, NQO2, PCSK2, PDGFRA, PGAM2, PIP, PLA2G2A, POR, PRKCSH, PSG1, RNASE3, SELE, SELL, SELP, TIMP2, TPT1, VAV1, VEGFA

Column: Datasheet1.pdf-6-FER
Genes (76): AKR1C4, AMY2B, ANXA7, AOC1, ARF4, BMP7, BPI, CAPN2, CCL3L1, CD33, CD58, CD72, CEL, COL9A1, CR1, CR2, CSRP1, CTRB1, CXCL2, ENDOU, ENG, EPHA1, ERBB3, FAH, FGF7, FUT3, GM2A, GPD1, GSTM3, IBSP, IFNAR1, IGFBP2, IGFBP3, IL1RN, IL7R, IMPDH1, ITGA2, ITIH1, ITIH2, JUND, LAG3, LBP, LGALS3, LPO, MDK, MSR1, MX1, NME2, NPPB, NT5E, NTF3, OGN, PAM, PI3, PLCG1, PLCG2, PRKCA, PSMB1, PTN, PZP, RAB5A, SMPD1, SPINK2, STMN1, TAC1, TCN1, TCN2, TGM2, TNFAIP3, TNFRSF1A, TNFRSF1B, TPSB2, TYMP, UGT1A1, UGT1A6, VCAM1

Column: Datasheet1.pdf-7-FGFR3
Genes (76): ACAT1, ACP1, ADH6, ADSL, ALDH3A1, APEX1, AZGP1, BDNF, BLVRB, CA6, CBL, CBLIF, CBLN1, CDH5, CEACAM8, CES1, CMPK1, CNTFR, CPN2, CRABP2, CRHBP, CSF2RB, CST5, CTSS, DDT, DDX6, DPP4, DTYMK, EIF4B, EPHA2, EPHB2, FAS, FBLN1, FCGR2B, FKBP2, GBP1, GBP2, GCA, GNLY, GPT, GRN, IGFBP6, IL12B, IL1R2, IMPA1, INPP5B, IVD, LAP3, LCN1, LRPAP1, MAPK3, MMP8, MRC1, MST1, OMG, PCSK1, PDIA3, PEBP1, PPIF, PRDX3, PRDX6, PRTN3, PSMB4, RRM1, S100A2, S100A4, S100A7, SERPINA4, SERPINB1, SHC1, SRI, TARS1, TNC, TNFSF8, WARS1, YWHAB

Column: Datasheet1.pdf-8-DUT
Genes (76): ACVRL1, ADH7, AFM, AKR1C3, ARHGAP25, ARL3, ASIP, BTD, CAPG, CASP3, CD200, CD68, CFHR2, CHI3L1, COL15A1, COL18A1, CPOX, CRAT, CRK, CRKL, CSK, CTSO, CXCL12, DDOST, ECI1, FLT4, FOLR3, GLIPR1, GLRX, GMPR, GP5, GPC1, HPCAL1, IDUA, IGFALS, IL12RB1, IL6ST, KDR, KIR2DL3, LIFR, MAPK9, MDH1, MDH2, MMP12, MMP13, NBL1, NOTCH1, NPTX2, PCK1, PGM1, PMEL, PPIC, PPM1A, PRCP, PRSS3, PTGDS, RDX, RECQL, RNASE4, SAA4, SERPINB5, SERPINF1, SFTPD, SHMT1, STAT3, STAT6, SYK, TAGLN2, TALDO1, TEC, THBS2, THBS4, TIE1, TIMP3, TMPO, USP8

Column: Datasheet1.pdf-9-PREP
Genes (76): AARS1, ACADVL, ADGRE5, AGFG1, AKR1D1, ANXA11, APLP1, ARFIP1, ARHGDIB, ARRB1, ATXN3, BCAM, BLVRA, CAPZA1, CARS1, CCL11, CCN3, CCNH, CCT5, CNN1, COMP, CRYBB1, EFNA3, EFNA4, EFNA5, EFNB2, ENTPD1, EPHA5, FASN, FHIT, GALK1, GCLM, GDI2, GSK3A, GSS, GZMK, GZMM, HDGF, HINT1, HK2, HK3, HSPA13, KLK7, LEPR, LUM, MAPK12, MAPKAPK2, MASP1, METAP1, MMP16, MTHFS, MYOM2, NDST1, NT5C2, NUDT2, PDLIM4, PGD, PIP4K2A, PNLIPRP1, PNLIPRP2, PPT1, RAD23B, RARRES1, REG1B, RIDA, RPIA, SERPINB8, SERPINH1, SMTN, SPINT3, ST13, STC1, TFPI2, TGM4, THBS3, VEGFC

Column: Datasheet1.pdf-10-EPHB4
Genes (76): ACY1, ADK, ANTXR2, CCL18, CCL23, CCL7, CCL8, CNTN2, CRADD, CX3CL1, CXCL6, DEFB1, DLK1, DSC2, EIF5A, EPHA4, EPHB1, FAM3B, FKBP1B, FKBP4, GABARAPL2, GAS1, GFRA1, GPC5, GRB2, GSTM4, GSTO1, HSPG2, IL33R, IL5RA, INHBC, JAG1, LGALS4, LILRA4, LOXL3, MANF, MAP2K1, MAX, MFAP2, MFAP4, MXRA7, MYBPC1, NAAA, NAGLU, NAPA, NUCB1, PCBD1, PLTP, PPIA, PSG4, PSG9, RAB1A, RAC1, RBP5, ROR1, ROR2, S100A12, SELENOW, SH3BP2, SIRPA, SORD, SPINK7, ST8SIA6, SUMO3, TCL1A, TEK, TFF2, TGFBR3, TIRAP, TNFAIP6, TNFRSF17, TPI1, UBE2I, UBE2K, UBE2N, YWHAG

Column: Datasheet1.pdf-11-PLAUR
Genes (76): ALCAM, APLP2, APOF, ARHGAP1, ART3, ASPH, BST1, CALCOCO2, CAMK2D, CD300C, CDH17, CFHR1, CHIT1, CNTN1, COL10A1, CRYZ, CXCL9, DPT, DSG2, ECH1, EFEMP1, ENPEP, ENPP2, FAP, FGL1, FLII, FMOD, FOLH1, FSTL1, FUT5, G3BP1, GLO1, HGFAC, HYAL1, IDI1, IL10RB, IL15RA, IL16, IL18R1, ITIH3, KLC1, KLRB1, LAMC2, LGALS3BP, LMAN2, LRP8, LSAMP, MCL1, MFGE8, MGAT2, NID2, NMI, NOG, PDAP1, PLA2G7, PLA2R1, PPFIA1, PPID, PPP1R1A, PRDX1, PSG7, PTK7, PTPRJ, REG3A, SCARF1, SEMA5A, SIGLEC14, SLAMF1, SNTB1, SNX1, ST3GAL1, STIM1, SULT2A1, TYRO3, XRCC4, YWHAH

Column: Datasheet1.pdf-12-EBI3
Genes (76): ADIPOQ, ANGPT1, CCL14, CCL15, CDNF, CHI3L2, CLINT1, CST6, DECR1, DSC3, DUSP28, ECM1, EDDM3A, EIF2B1, FCN2, FGFBP1, GALNT3, GAS6, GCKR, GNMT, GPNMB, GUCA2B, GUK1, HADH, HAGH, IFI16, IGFBP7, IL11RA, IRF3, ITIH4, KYNU, LGALSL, LRRC32, MAPK14, MAPRE1, MAPRE2, MESD, MIA, MTHFSD, NPTX1, NTRK2, NTRK3, PCOLCE, PCSK7, PDGFRL, PDIA5, POSTN, PPA1, PPP2R5A, PRPSAP1, PRSS8, PSG3, PSG5, PTGR1, QPCT, RSPO1, RSPO4, SELPLG, SHH, SMAD1, SMAD2, SPARCL1, TBCE, TGFBI, TIGIT, TLR1, TMEM132A, TMEM132B, TMEM132D, TPSAB1, TRIP10, TXNRD1, UPP1, VWC2, WFDC2, ZYX

Column: Datasheet1.pdf-13-GXYLT1
Genes (75): ADAMTS13, APOA5, ARSK, ASRGL1, B3GLCT, BOLA3, BTNL8, CCDC80, CD109, CDON, CHRDL2, CHST15, CHST9, CLEC12A, CLEC4G, COLEC12, CPZ, CTRB2, CYB5R2, DARS2, DLK2, DMKN, EGFLAM, ENPP7, EPHA10, ERAP2, FAHD1, FAM171B, FCRL6, FCRLB, FREM2, FSTL4, GFRAL, HIBCH, IL23R, IL27RA, ISLR2, KIAA1549L, KIRREL2, KYAT3, LAYN, LDLRAP1, LILRA6, LIPN, LRIG3, LRP10, MANEA, METTL24, NEGR1, NOTUM, NPNT, PEAR1, PKDCC, PLEKHA7, POFUT3, POGLUT3, PRSS57, PSAPL1, QSOX2, REG3G, RGMB, RRM2B, SCARA5, SFRP4, SIGLEC15, SPINK6, SVEP1, TP53I3, TREML2, TRIL, UNC5D, VASN, VIT, VWA1, VWA2

Column: Datasheet1.pdf-14-DCXR
Genes (76): ADAMTSL1, ADAMTSL2, ADGRF5, ADSS1, AMIGO2, ARHGEF25, B3GNT8, BMPER, BPHL, BRSK2, CA13, CACNA2D3, CADM2, CCDC50, CD163, CD177, CHST4, CILP2, CNTN4, COLGALT1, DNAJC10, DNER, EIF1AD, ENGASE, ERO1B, FAM177A1, FERMT3, FJX1, GALNT13, GALNT16, GKN2, GOLM1, GRAMD1C, HAPLN4, HS6ST3, IFNL3, IFNLR1, IL17RD, ITIH5, KLB, LILRA2, LILRB1, LILRB2, LRP11, LTBP4, MDGA1, MDGA2, NAXE, NLGN1, NLGN2, NPW, NUDCD3, OAF, PCSK9, PIANP, PLD3, POGLUT1, POMGNT2, PTGR3, SCUBE1, SCUBE3, SERPINA11, SERPINA12, SERPINA9, SFRP1, SMAP1, SRL, TAFA5, TMEFF1, TMEM132C, TRABD2A, TSTD1, TXNDC5, UNC5B, UXS1, XXYLT1

Column: Datasheet1.pdf-15-FGFBP3
Genes (76): AIDA, ARHGAP45, ART4, BPIFB1, CCDC126, CCL17, CD200R1, CFHR4, CLEC4C, CREB3L4, CYB5D2, DNAJA4, DTD1, ERLEC1, ESAM, FAM151A, FAM3D, FRZB, GCDH, GGH, GNPNAT1, HAVCR1, HAVCR2, HDAC2, HSPH1, HTRA1, IGDCC4, IGSF8, IL22RA2, ISOC1, ITLN1, KIFBP, LEAP2, LRRC15, MUC16, MZB1, NDNF, NECTIN2, NEK7, NELL1, NEO1, NT5C, NT5C3B, OVCA2, PCNP, PDCD6IP, PTPRU, PXDN, RELT, RFK, RGMA, RMDN1, RNASE6, RPE, RTN4IP1, RTP4, SCG3, SECTM1, SELENOM, SEMA4D, SLAMF6, SMPDL3A, SPATA20, SPOCK2, ST6GALNAC6, TESC, TMEM190, TNR, UBASH3B, UBE2F, UBLCP1, UCMA, VOPP1, WFDC5, WFIKKN2, ZFAND1

Column: Datasheet1.pdf-16-MMAB
Genes (76): ACAT2, ACBD6, AIF1L, ALKBH3, BCAN, BDH2, BOC, CCM2, CNDP1, CNPY3, CNRIP1, COLEC11, CPB2, CPNE1, CPXM1, CRELD1, DNAJC30, DTD2, DYNLL2, EFHD1, FAM20A, FCRL1, FCRL3, FCRL4, GDF15, GPX7, HBEGF, HHIP, HNRNPAB, HSD17B14, HTATIP2, IL17RA, JAM3, KIR2DL4, KREMEN1, LGMN, LINGO1, LRIG1, MMP19, MXRA8, MYOC, NAP1L4, NUDT12, NUDT9, OLFM1, OMD, OPRPN, OSMR, PARK7, PDCD1LG2, PGLYRP2, PGLYRP3, PKP2, PNKP, PRSS27, PRXL2A, RARRES2, RBM17, RBP7, S100A16, SAT2, SCARF2, SCGB3A1, SEMA3C, SIGLEC12, SLITRK1, SPOCK3, SPON2, TAPBPL, TBCB, TIMD4, TIMP4, TSG101, TXNDC15, VAT1, WFIKKN1

Column: Datasheet1.pdf-17-PLA2G12B
Genes (76): ANGPTL4, APOBEC3G, AS3MT, ASPN, C11orf68, C1QTNF3, C1QTNF5, CACYBP, CADM1, CCDC134, CD244, CD248, CDCP1, CDHR5, CFHR5, CLMP, CLSTN2, CRISPLD2, CXCL16, DEF6, DPEP2, DPY30, FUT8, GLIPR2, GP6, GREM2, HDHD2, IDI2, IGFLR1, IL36R, ITPA, KLK15, LGR4, LIN7B, LMAN2L, LRRC4C, LY9, MANSC1, MAP1LC3B, MTIF3, NMRAL1, NPL, NT5C3A, NTN4, PCDH9, PDGFD, PLEKHA1, PLXNA4, POFUT1, PPCS, PROK2, PRSS22, REG4, RETN, RNPEP, RSPO3, RTN4R, S100A14, SEMA4A, SEMA6A, SEMA6B, SEZ6L, SH3BGRL3, SHANK3, SLITRK6, SMOC1, SMOC2, SPON1, SRA1, TINAGL1, TOLLIP, TWSG1, ULBP3, UNC45A, VSIR, WFDC1

Column: Datasheet1.pdf-18-APMAP
Genes (76): A4GALT, ABHD10, ACOT13, ACP6, ADA2, ADAM22, ASAH2, B3GNT2, BPNT2, C1RL, CA10, CBLN4, CCL28, CD209, CD274, CHST11, CHST12, CLEC1B, CLIC5, CRTAC1, CTSZ, DDX19A, DECR2, DKK3, DLL4, DNAJB11, DNAJB12, DNAJC17, EMILIN3, ERAP1, ESM1, FAIM, FLRT3, GGA3, GLRX2, GMPR2, GRHPR, HEBP1, IL1RAP, KLK14, LANCL2, MAN1C1, MGAT4C, MRC2, NANS, NPDC1, NT5M, NTM, OBP2B, OLA1, OLFML3, PCDH10, PHPT1, PTGFRN, QPCTL, RAB6B, SAR1A, SARS2, SEMA3G, SH3GLB2, SIRPG, SLAMF7, SPHK1, SPINK5, STARD5, THG1L, THSD1, TMEM106B, TNFRSF10D, TNFRSF19, TREM1, TREM2, TXNL4B, VTA1, XCL2, XPNPEP1

Column: Datasheet1.pdf-19-DKK2
Genes (76): ADAMTS5, ADGRE2, ASF1A, B4GALT6, B4GALT7, BOLA1, CAB39, CD300A, CEMIP2, CHKB, CHMP2B, CHMP3, CLEC11A, CNTNAP2, CPA4, CROT, CTSF, DAPK2, DAPP1, DDX19B, DKKL1, DNAJB4, DPP7, EDAR, ENPP5, EVL, FBLN5, FETUB, FIS1, GGA1, GNPTG, HDGFL3, ICAM5, IL17B, IL20RA, KL, KLK11, KLK13, MAN2B2, MGAT4B, MINPP1, MTRF1L, MYO6, NAGK, NAGPA, NFU1, NOTCH3, NSFL1C, NTNG1, NUDT5, PCOLCE2, PCYOX1, PILRA, PLXNA1, PLXND1, PPIE, PPIL1, PRG3, PSME2, RAB21, REXO2, SBDS, SERPINA10, SERPINB13, SH3BGRL2, SIGLEC7, SIGLEC9, ST3GAL6, STX8, SUGT1, SWAP70, TNFSF13B, UFC1, UST, VPS4A, VTI1B

Column: Datasheet1.pdf-20-USP15
Genes (19): ADGRG1, ANGPTL3, CERT1, CLIC4, COLEC10, CPQ, FKBP7, HS3ST3A1, HS3ST3B1, IRAG1, LYVE1, PLG, PPME1, PSAT1, ROBO1, SCIN, SNX8, TBL2, WIF1

Column: Datasheet1.pdf-21-protein; Datasheet1.pdf-35-protein
Genes (8): COLEC11, IRF3, LUM, POSTN, RPN1, RSPO3, SARS2, VAT1

Column: Datasheet1.pdf-34-protein
Genes (5): COLEC11, POSTN, RPN1, RSPO3, VAT1
